Source: Rummagene, which extracts columns of genes from supplementary tables. Genes are given as human symbols even where the study used another organism, and not in the table's order.

Genes (11): IL5 IL6 IL13 IL17A IL4 IL9 IL3 IL2 IL7 IL15 IL10
Column: pharmaceuticals-14-00446.nxml--Indicators
Caption: find any changes in the serum cytokines levels in the patients who received aripiprazole (**Table 5**)  Serum concentrations of the cytokines (pg/mL) in patients without MetS during 6 weeks of aripiprazole therapy, Me (Q1; Q3)BeforeIFN-α2IFN-γIL-1αIL-1βIL-2IL-3IL-4IL-5IL-6IL-7IL-8IL-9IL-10IL-12p40IL-12p70IL-13IL-15IL-17ATNF-αTNF-β

Paper: PMC8150759
